Gene lists read by software from the paper's tables and supplementary files (Rummagene). Names were converted to human gene symbols, whatever the organism studied; row order is not kept.

Genes (47): BATF BCL6 CCL2 CCR7 CCR8 CD163 CD19 CD2 CD22 CD3D CD3E CD68 CD70 CD79A CD86 CD8A CD8B CTLA4 FOXP3 GATA3 GZMB HLA-DPA1 HLA-DPB1 HLA-DQB1 HLA-DRA IL10 IL13 IL21 IL22 IL23R IRF4 IRF5 KIR2DL1 KIR2DL3 KIR2DL4 KIR2DS4 KIR3DL1 KIR3DL2 KIR3DL3 LAG3 MS4A4A STAT1 STAT3 STAT4 STAT5B STAT6 VSIG4
Column: CTM2-12-e967-s001.docx-1-Gene_markers
Caption: 1I–L. However, no significant increase in ACE2 mRNA was observed during malignant progression (Figure **S1**)  Figure S1 The box plot of ACE2 expression includes data from colorectal adenoma tissues from the GEO databases.Figure S2 Linear correlation between ACE2 and its co‐factors.Figure S3 Stratification analyses of the expression of ACE2 and its co‐factors in subgroups.Figure S4 Expression analysis of ACE2 and TMPRSS2/FURIN using single‐cell RNA‐Seq in colorectal cancer cell clusters.Figure S5 The expression patterns of ACE2 and its co‐factors in colorectal cancer cells.Figure S6 Protein expression of ACE2 and its co‐factors in different tumour tissues based on the HPA database.Figure S7 mRNA expression of ACE2 and its co‐factors in different tumour tissues based on the TCGA database.Figure S8 The correlation of ACE2 and co‐factor expression with immune infiltration in colorectal cancer tissues.Figure S9 Summary of the design and workflow in the association study of genetic variants with colorectal risk.Figure S10 The linkage disequilibrium plot exhibits the partition of pairwise variants in ACE2, FURIN, and TMPRSS2 corresponding to the regional plot.Figure S11 Schematic representation of SARS‐CoV‐2 infection in colorectal cancer patients.Table S1 The protein expressions of ACE2, TMPRSS2, and FURIN in different colorectal cell lines.Table S2 Correlation analysis between ACE2, TMPRSS2, and FURIN relates genes and markers of immune cells in TIMER.Table S3 The association of genetic variants in ACE2 and the co‐factors with colorectal cancer risk.Table S4 Estimated frequency of haplotypes and the association with colorectal cancer risk.Table S5 The mutation frequencies of ACE2 and the co‐factors in colorectal cancer tissues by TCGA database.Table S6 Stratification analyses for the association between mutation frequencies of three genes and different subgroups  Click here for additional data file

Paper: PMC9305076
